Gene lists read by software from the paper's tables and supplementary files (Rummagene). Names were converted to human gene symbols, whatever the organism studied; row order is not kept.

Genes (14): ACTB ACTC1 APOA1 CTSD HNRNPU LEMD2 NUP214 PDIA6 PKM PPIA RAB5A RPL15 RPL19 VIM
Column: fvets-07-00152.nxml--Gene
Caption: technology. These experiments identified 18 cell proteins that coimmunoprecipitated with transiently expressed Flag-tagged TRIM62 (**Table 2**)  Identified proteins interacting with TRIM62ACTBACTC1VIMLEMD2RPL15HNRNPURPL19HBAAPKMRAB5CTSDArp2/3PPIAAPOA1PDIA6NUP214LOC425049

Paper: PMC7146716
